Paper: PMC12721074
Source: Rummagene, which extracts columns of genes from supplementary tables. Genes are given as human symbols even where the study used another organism, and not in the table's order.

Column: main.nxml-Table_2-Receptora
Genes (5): OR1G1, OR1A1, OR1D2, OR2W1, OR52D1
